Paper: PMC7263792
Source: Rummagene, which extracts columns of genes from supplementary tables. Genes are given as human symbols even where the study used another organism, and not in the table's order.

Column: jc.2017-02267.nxml--Unnamed_0
Caption: stress were measured (Supplemental Fig. 1). Detailed material and methods can be found in the**Supplemental Materials and Methods**  Click here for additional data file
Genes (8): PIK3R1, MAP2K1, PRKCA, MAPK1, PIK3R2, SLC2A4, GSK3B, IRS1
